Paper: PMC10590909 (part 3 of 4)
Gene lists read by software from the paper's tables and supplementary files (Rummagene). Names were converted to human gene symbols, whatever the organism studied; row order is not kept.

Column: Table_5.xlsx-Table_S5_GSEA-Unnamed_53
Caption: Click here for additional data file
Genes (95): ACTB, ADCY8, AGA, AKR1C1, ALDH3A2, AOX1, ATP5MC3, ATP6V1A, C3, CACNA2D4, CALML3, CCND1, CD6, CD8B, CDC20, CDH1, CKMT2, CRKL, CSF2RB, CSH1, CYP4A22, DDX39B, DUSP4, EXOSC10, FGF4, FYN, GGT5, GLI3, GNAI1, GSK3B, HLA-DPB1, HLA-DRA, HRAS, HSP90AA1, IDH1, IFNG, INPP5E, ITPR1, KLRC1, LAMB1, LCLAT1, LTA, LTBP1, MAP3K14, MAPK8, MAPK9, MYH3, NFATC1, NFKBIA, NLRC4, NTN1, OR10J5, OSMR, PAK5, PDE6A, PDGFC, PIK3C3, PIK3CB, PIK3CG, PIK3R2, PLCB1, POLR2C, PRKCB, PRKCD, PRKX, PROC, PTCH1, RALB, RAP1A, RHOH, RPS3A, SDHA, SEC61A1, SERPINE1, SGCA, SGCG, SLC9A6, SOCS3, SPHK2, SRC, STAT5A, STING1, TAS2R31, TGFB3, THBS1, TOMM40, TP53, TRAF5, TRAF6, UBE4B, UGT2A1, UGT2B15, UGT2B7, UQCRQ, YWHAZ

Column: Table_5.xlsx-Table_S5_GSEA-Unnamed_54
Caption: Click here for additional data file
Genes (91): ADCY6, ALDH1A2, ALDH3A1, AP3M2, ARAF, ATP5F1D, ATP5MC2, ATP6V1C1, ATP6V1E1, BCL2L1, BMP8B, BUB3, C1QB, CACNG5, CALML3, CCL16, CCND1, CD44, CHMP4A, CHP1, CLDN17, COL1A2, CSF2RA, CWC15, CYP1A1, DHRS4, E2F2, EDC3, FABP3, FGA, FGF1, FLOT1, GALM, GNAI2, GSK3B, HPGDS, HSPB1, IFNGR1, IL12B, IL1B, IL1RAP, IL20, IL3, INPP5D, ITGA8, ITPR2, KIR3DL3, KRAS, LAMA4, LCK, LEFTY1, MAPK8, MGRN1, MSH3, MYBPC3, MYH2, MYH7B, NPFFR2, OCLN, OCRL, PAK1, PIK3C2B, PIK3R1, PIM1, PLCG1, PLN, POLR3A, PRIM1, PRKCA, PTEN, PYCR2, RAF1, RAP1A, RAPGEF3, RPL10A, SGCA, SKP1, SLC18A1, SOS2, TAFAZZIN, TCIRG1, TJP1, TP53, TPM4, TRADD, TRAF3, UCK1, UGT2B4, VWF, WNT16, YWHAH

Column: Table_5.xlsx-Table_S5_GSEA-Unnamed_55
Caption: Click here for additional data file
Genes (87): ACSL5, ACTC1, ADAM10, ADCY2, ADCY7, ADCY9, ADH7, ALDOA, AMH, ATP6V0C, ATP6V0D2, BDKRB1, CACNG4, CALM3, CAMK4, CCND2, CCNE2, CD7, CDC42, CDKN2B, COXFA4L2, CRK, CYP3A43, DCPS, DDX23, DNAH1, EGFR, FABP5, FBXW11, FGF2, GNPAT, GPAT3, GUCY1A2, H2AC12, HCK, HLA-DQA1, HLA-DRB3, HSP90B1, IGSF5, IL1B, IL6, ITGA10, ITGA8, KLRC2, KRAS, L1CAM, LAMA5, LRRC4C, MAPK10, MAPK14, MET, MYH4, ODC1, OR2H1, PDCD6IP, PDGFC, PI4KA, PIK3C2G, PIK3CA, PIK3CD, PIK3R2, PIK3R3, PIK3R5, PLA2G2C, PLCB3, PLCG2, PRIM2, RALA, RBX1, RPS27L, SERPINE1, SGCB, SLC18A2, SYK, TAAR6, TAB2, TGFB2, TP53, TPM3, TRAF2, UGT1A5, UGT2B17, UPB1, VEGFA, WNT16, YWHAZ, ZYX

Column: Table_5.xlsx-Table_S5_GSEA-Unnamed_56
Caption: Click here for additional data file
Genes (87): ACTN2, ADIPOQ, AK5, ARSA, ATP5MC1, ATP6V1B2, BBC3, BCL2L1, BMP5, BTK, C1QA, CACNG2, CALM3, CAMK2A, CCNB1, CCND2, CCND3, CD5, CDH1, CDK4, CDKN1B, COX6A1, COXFA4L2, CYP1A2, DDB2, DHRS4L2, DLD, FABP6, FAS, FGD1, FZD2, GNPAT, GP6, GSK3B, GSTK1, HLA-DQA2, IBSP, IFNB1, IL1B, IRAK2, IRF7, ITGA10, ITGB8, LDLR, MAPK11, MAPK12, MYH7, MYLK, NF1, NFKB2, NLRP3, NTSR2, PAK1, PAPOLB, PDGFA, PEX2, PIK3CB, PIK3CG, PIP4K2A, PLCB1, PLG, PLK1, PPP2CB, PRKCA, PRKCB, PRKCE, PRPF18, PTGDS, PXN, RAP1B, RASGRP1, RBX1, RELA, RPS3, SEMA3C, SGCB, SH2B2, SSX2IP, TAP2, TGFB1, TGFBR1, TNF, TRAF2, TUBAL3, TXNRD2, UGT2B15, YWHAZ

Column: Table_5.xlsx-Table_S5_GSEA-Unnamed_57
Caption: Click here for additional data file
Genes (83): ACTN3, ADCY1, ADCY5, ADCY6, APLNR, ARAF, ARHGDIA, ATP5PB, ATP6V1B1, BDNF, BMP6, C2, CACNA2D4, CACNG2, CBLB, CDC5L, CDK4, CDK6, CMPK1, CRKL, CSF2RA, CSNK2B, CTNNA2, CTSD, CX3CL1, CYCS, CYP1B1, CYP2A6, DCP1B, DLAT, EGF, FABP7, FGF22, FHIT, G6PC2, GAB2, GIT1, GMPR, GNA11, GNAI3, GNG7, H3-3A, HLA-DQB1, ICAM2, IL1R1, IRAK1, ITGA8, KIR2DS4, LAMB1, LPCAT4, MAG, MAP2K2, MYH6, NEDD4L, NLRP1, OR7G2, PDGFB, PIK3C2A, PIK3R1, PIK3R3, PIP5K1C, PLA2G12A, PLA2G2D, PLA2G4E, PLCE1, PPP1R12A, PXMP2, RAC2, RAF1, RAP1B, RDH16, RPS2, SGCD, SMAD9, SOS2, SRC, TANK, TH, TUBA3E, VEGFD, VTN, YWHAG, YWHAH

Column: Table_5.xlsx-Table_S5_GSEA-Unnamed_58
Caption: Click here for additional data file
Genes (79): ACSL5, ADCY7, ADH6, ALDOB, ATP5F1E, ATP6V1C1, ATP6V1D, BLNK, C1R, CALM3, CAMK2B, CAV1, CBLC, CCNB1, CD55, CDKN1A, CHRM3, COX7A2L, CTSB, CXCL12, CYCS, CYLD, CYP2A7, DAG1, EGLN1, EPO, FGF21, GNG5, IFNA5, IL23R, IRAK1, IRS2, KRAS, LAMB4, LEFTY2, MAP2K3, MRPL13, MYH9, MYO10, NAIP, NEDD4L, NFATC2, NFKB1, NLK, NME5, NMUR1, OR7G3, PAK3, PDE3A, PDGFB, PDGFD, PEX26, PIK3CD, PIK3R2, PLA2G12A, PLA2G4E, PLCB3, PLCB4, POLR3K, PPP2CA, PTEN, PTPN11, RALBP1, RHOQ, SERPINC1, SF3B5, SGCG, SIAH1, SKIC8, SLC25A31, SOCS3, SRC, TAPBP, TGFB3, TRAF1, UGT1A9, UQCRH, VCAN, YWHAE

Column: Table_5.xlsx-Table_S5_GSEA-Unnamed_59
Caption: Click here for additional data file
Genes (78): ACAP3, ACSL1, ACTN4, ADCY3, ADH7, ADIPOQ, ANAPC13, ARSB, ATP5MC3, ATP6V0C, ATP6V1A, BIRC2, C1QC, C1S, CACNG3, CAMK2D, CASP9, CBL, CCNE1, CD8A, CHUK, CNOT8, COX5A, CTNNA1, CTNNB1, DNTT, EGF, FOS, G6PC2, GPAT4, GPR83, HLA-DPA1, HLA-F, IFNA4, IL12A, ITGA6, KRAS, LAT, MYH3, MYH8, MYL9, OR10A2, PDE7B, PDGFRA, PEX3, PIK3AP1, PIK3R3, PLCG1, PPP1R12A, PPP2R1A, PRKAG1, PRKCA, PRKCB, PTPN11, RALGDS, RASGRP4, RDH5, RPL17, RRM2B, SEMA5A, SGCA, SIAH1, SMAD7, SNRNP40, STEAP3, TBL1Y, TBXAS1, TCF7L1, TNR, TP53, TRADD, UGT2A1, UQCRFS1, VHL, WASL, XCL1, YWHAG, YWHAH

Column: Table_5.xlsx-Table_S5_GSEA-Unnamed_60
Caption: Click here for additional data file
Genes (78): ACTN1, AGRP, ALDH1A3, ARHGDIB, ARHGEF11, ATG5, ATP5MC2, BAD, C3AR1, CALML5, CAMK2G, CCNB2, CCND1, CD47, CD8B, CDK4, CDK5R1, CHKA, CHMP5, COX10, COX8A, CSF3, CTNNB1, CXCL2, CXCL5, CYP1A2, DDB1, E2F3, GABRQ, H2BC12, HLA-DPB1, HSP90AA1, IFNA2, IL9R, ITGA8, LAMA2, LDHA, MAP3K2, MAPK13, MOS, MYH11, MYH2, NFASC, NFATC2, NFKBIA, OR10V1, PAK1, PAPOLG, PDE5A, PEX6, PIK3CG, PIK3R3, PIP4K2C, PLA2G4A, PLCB4, PLCG1, PNP, PPP2R1B, PPP3CB, PRKAR1A, PRKCA, PRKX, PRPF31, PTTG2, RAF1, ROCK2, RPL15, SHC2, SHC3, SLC27A6, SYK, TCIRG1, TP53, UGT2B10, UQCRC2, WNT5B, YES1, YWHAE

Column: Table_5.xlsx-Table_S5_GSEA-Unnamed_61
Caption: Click here for additional data file
Genes (76): ACTN2, ACTN4, ADCY5, ADCY8, ADH6, ALDH3B1, ARAF, ARAP2, BCL2, C3, CCND1, CCND2, CCNE1, CDKN1B, CLDN10, COX7C, COX8A, CREB3L3, CXCL11, CYCS, DCC, DET1, DNM1L, E2F2, E2F3, ERN1, FER, FGR, G6PC1, GJA1, GNS, HLA-DQA1, HLA-E, HMGCS2, HSP90AB1, ICAM1, IL1B, IPPK, KCNMB1, LAMA2, LTB4R2, MAP2K1, MAP2K2, MAX, MPL, MYH10, NFATC1, PDC, PIK3R3, PLA2G4E, PLCB3, PLCG2, PLG, PLPP1, POLD4, POLR1B, PPP3CA, PRKACA, PRKAG1, PRKAR2A, PTEN, PXMP4, RIGI, RPL36A, SGCB, SNW1, SV2A, TAP1, TGFB2, TGFB3, TNF, TP53, TPM3, UGT2B7, VEGFD, YWHAG

Column: Table_5.xlsx-Table_S5_GSEA-Unnamed_62
Caption: Click here for additional data file
Genes (76): ACTN1, ADCY2, ADCY9, ALDH3B2, AR, ATP5MC1, BAIAP2, BCL2L1, BTK, C1QB, C3AR1, CACNG2, CALM3, CALML3, CAMK2A, CARD11, CD44, CDKN1A, CLDN8, COX7C, CREB3L4, CRK, CXCL6, DCC, DHX15, DUSP10, E2F2, E2F3, EHHADH, G6PC1, GJA1, GNAI1, GNAQ, GNB3, GUCY1A2, HBEGF, HLA-DQA2, HLA-DRB1, IFNA1, IL1R1, IQSEC2, ITGA2, KCNMA1, KIR2DS3, LILRB3, MAP2K1, MAP2K7, MYC, MYH4, MYL3, NRXN1, OCLN, OR7A10, ORC3, PEX10, PGM1, PGR, PIK3CA, PIK3R1, PIN1, PLPP2, PNPLA4, PPID, PPT2, PRKAR1B, PRKCA, RNF7, RPL12, SHISA5, SMAD6, SPRED2, TAB1, UGT2A1, UPP2, UQCRC1, YWHAE

Column: Table_5.xlsx-Table_S5_GSEA-Unnamed_63
Caption: Click here for additional data file
Genes (71): ABCD2, ACTN3, ADCY1, ADCY5, ADCY6, AGTR1, ALDH1A3, ARHGEF12, ASIP, ATP5PB, ATP6V1E1, BIRC2, BMPR2, CACNG2, CALM3, CCNA2, CCNB1, CCND3, CCR2, CDC42, CFD, CLDN2, CREB3L3, CTNNA3, CTPS2, CYP3A43, DAG1, DNASE2, DNM1, E2F2, EGF, FGF9, FHIT, GNAS, GNB2, GPI, HLA-DPA1, HLA-DQB1, HLA-F, HSPA8, HTR2A, IFNA5, IL2RA, IL6, IRS1, ITGB8, LYPLA2, MAP2K6, MAPK9, MAVS, MYH7, NLK, OR13C5, PAK2, PIK3CA, PIK3CB, PIK3CG, PIK3R2, PIK3R3, PIK3R5, PRKACB, RAET1G, RHOA, RPL13, SDHD, TNNT2, TRAF4, UBC, UGT2B4, UQCRHL, WBP11

Column: Table_5.xlsx-Table_S5_GSEA-Unnamed_64
Caption: Click here for additional data file
Genes (70): ACTB, ACTN2, ADCY3, ADCY7, ALDH3B1, ATP5F1A, ATP5F1E, ATP6V1B2, BDKRB2, BUB1, C1QA, C3, CACNG3, CAMK2B, CAMKK1, CCL24, CCL25, CCNG1, CLDN6, CSF1R, EREG, FGF8, FGFR2, GALR1, GDF6, HLA-C, HLA-DPB1, HLA-DRA, HNRNPU, HSP90B1, IFNA17, IFNA4, IFNK, IRAK3, ITGA6, KIR2DL4, KITLG, LMO7, MAPK10, MARCKS, MET, MYH6, MYL2, OR9G4, PEX7, PIK3CA, PIK3CB, PIK3CD, PIK3R1, PIK3R3, PLA2G2C, PLA2G3, PLCB4, POLR2J2, PPARG, PPP1R17, PRKACG, PTPN1, PTTG2, RHOA, RPL41, SDHB, SORT1, SOS2, TNXB, TUBA3C, UBE2U, UGT1A9, UGT2B17, UNC5D

Column: Table_5.xlsx-Table_S5_GSEA-Unnamed_65
Caption: Click here for additional data file
Genes (72): ACSL5, ACTN3, ADCY2, ADCY5, AGPAT1, AGTR2, ALDH3B2, ARAF, ASAH1, BACE1, BCL2, BMPR1A, C1R, CAMK2D, CAMKK2, CANX, CCNE1, CDA, CDK6, COX5A, CRKL, CSF3, CTNNBL1, DHDH, DHX58, FGF7, FGFR4, FYN, GNAI2, GNAI3, H2AC11, HLA-B, HLA-DQA1, HLA-E, IFNA2, IFNA21, IL6R, ITGA6, LAMA3, LYN, MAP2K1, MYH9, MYL9, NCF1, OR10H5, PDE1C, PIK3CB, PIK3CD, PIK3R2, PKMYT1, PLA2G2C, PLA2G3, PPARD, PPP1R12A, PPP3CB, PRKACA, PRKCG, PRKX, PTPN11, PTPN6, RPL10, RPS6KB1, SDHC, SFN, SHH, SOS2, SRD5A2, SRGAP2, TGFB1, UBE2Z, UGT2B15, UQCR11

Column: Table_5.xlsx-Table_S5_GSEA-Unnamed_66
Caption: Click here for additional data file
Genes (71): ACP1, ACSL1, ADCY1, AP4E1, ARAP3, ATP6V1B1, ATP6V1G3, BCL2L1, BMPR1B, C1QC, CALML3, CALML6, CAMK2G, CCNB3, CDK6, CLDN5, CREB3L2, CRKL, CYP3A43, CYSLTR1, E2F1, FGF6, FGFR3, GNAO1, GNAQ, GNG4, GSTO2, GUCY1A2, HLA-DOA, HLA-DQA2, HNRNPK, IFNA6, IFNLR1, IRS4, ITGA2, KIR2DS1, LAMA2, LAMB4, LCP2, MC1R, MYH8, NCK2, NT5M, OR4P4, PARD6A, PDCD1, PEX13, PIK3CD, PINK1, PLA2G2D, PLCG1, PLCG2, PLN, PRKAB2, PRKACA, PRKACB, PRKCD, PRKCG, PTPN6, RAF1, RASGRF1, RPL39, RPS6KB2, SEMA6C, SPDYA, SSTR5, TBK1, TGFBR2, TLR4, UBA7, UQCRQ

Column: Table_5.xlsx-Table_S5_GSEA-Unnamed_67
Caption: Click here for additional data file
Genes (69): ACSL3, ACVRL1, APBB1, ASAP2, ASAP3, BCL10, BIRC2, CCDC6, CCND1, CDC42, CDK1, CDK2, CFI, CLDN1, COX7B, DNAH2, DUT, FGF5, FGFR1, GAB1, GALNS, GNA14, GNAZ, GNG3, HLA-DOB, HLA-DQB1, HTR2C, IFNA7, ILK, ITGA1, KIR2DL2, LAMA2, LPCAT2, MAPK9, MYH11, MYL3, OR2C1, PAK5, PEX12, PIK3CD, PLCG2, PLD1, POLA1, PPP3CA, PRKAB1, PRKACA, PRKACG, PRKCB, PRKCG, PRKCH, PTPN1, RPL11, SCD5, SDC3, SEMA6B, SHC1, SHC2, SOCS2, SSTR4, STING1, TAB1, TFDP1, TGFBR1, THBS1, TRA2A, UGT1A9, UGT2B10, VHL, WNT3A

Column: Table_5.xlsx-Table_S5_GSEA-Unnamed_68
Caption: Click here for additional data file
Genes (72): ACOX1, ACSL4, ACVR2B, ADCYAP1R1, AP4M1, APC, ATF4, ATP5PF, ATP6V1C1, CACNG5, CCNG2, CDK2, COX7A1, CSF3R, DVL3, EHHADH, ESPL1, FGF14, FGF3, FYN, GNAI1, GSTO2, H3C7, HLA-A, HTR2B, ICAM1, IFNA1, IFNA8, IFNW1, IL4, ITGB8, KIR2DL3, MAPK10, MAPK11, MAPK3, MET, MITF, NCOA4, NFATC2, NRXN2, OR1F1, PAK3, PARD3, PDE1B, PDE3A, PIK3CG, PLA2G12A, PLA2G2C, PLA2G2D, PLCZ1, POLR3H, PPP3CB, PRKAA2, PRKACB, PRKAR2B, PRKCA, PRKCD, PTEN, RAB11B, RAPGEF1, RIPK2, RPL8, SERPING1, SHC2, SLC25A6, SNRNP200, SRC, TGFB2, TNNT2, UBA1, UGT2B7, ZBTB17

Column: Table_5.xlsx-Table_S5_GSEA-Unnamed_69
Caption: Click here for additional data file
Genes (70): ACSL3, ACVR2A, AGPAT2, ANAPC10, ATP6V0C, AZI2, CACNG4, CALM3, CAMK4, CCND3, CD2, CDC42, CDK1, CISH, CLDN10, COX7A2, CYCS, DVL2, FGF17, FGF4, FOS, GNG10, GRB2, HDAC1, HSPA1L, IFNA10, IL7, ITGA6, ITGB8, KLRC4, KRAS, MAP2K2, MAPK11, MASP2, MYH10, MYL2, MYL3, OR1D2, PDE2A, PEX14, PI4KB, PIAS4, PIK3CG, PIK3R1, PIK3R3, PLA2G2D, PLA2G4F, PLCG1, PLCG2, PRKACB, PRKACG, PRKCE, PSAPL1, RAB11FIP5, RAC2, RHOA, RPL9, SEMA3D, SP1, TGFB3, TLR2, TNF, TP53, TSC2, TSHR, TUBB8, UBE2NL, UCKL1, UGT2B10, UGT2B4

Column: Table_5.xlsx-Table_S5_GSEA-Unnamed_70
Caption: Click here for additional data file
Genes (67): ACSL4, ACTN2, ACVR1, AGXT, ARPC2, BAD, BCL2, BCR, CALM3, CAMK2A, CASK, CD37, CDC26, CDC42, CDK4, CHP1, CLDN16, COX6B2, COX6C, CSF2RA, CXCR3, CXCR4, EPHB4, ESPL1, FGF1, FGF16, FOS, GNAI2, GRIK1, H4C4, HLA-DRB1, HSPA1B, IDUA, IFNA13, INS, ITGA2, MAP2K2, NFATC1, NFYC, NLRX1, OR10A4, PDE1C, PIAS4, PIK3R1, PLA2G12A, PLA2G2A, PLA2G2D, PLD1, POLR2J3, PPP1CC, PPP3CA, PRKAA1, PRKACG, PRKCQ, PTPN6, RBSN, RPL13A, SDHA, SH3BP2, SORBS1, TCF7L1, THBD, TNNT2, TUBA8, UGT2B17, UGT2B7, UQCRHL

Column: Table_5.xlsx-Table_S5_GSEA-Unnamed_71
Caption: Click here for additional data file
Genes (66): ADCY3, ADSS1, AIRE, ANAPC10, ANAPC11, ATP5F1A, BID, BMP4, CALM3, CALML6, CAMK2B, CD2, CHKB, CLDN23, CLDN8, COX17, COX4I2, CSF3R, CYBA, DSP, EPHB6, ESAM, FCGR2C, FGF10, FGF2, GNAI3, GNG11, HDAC2, HLA-DRA, HSP90AA1, IDS, IFNA14, IL9, INPP5E, IRAK4, IRF7, ITGA1, LAMC3, LYN, MAP2K1, MAP2K2, MAPK13, MYL2, NECTIN2, NFATC2, OR5B3, PDGFA, PDGFRA, PIK3CA, PIK3CG, PIK3R2, PLCG2, POLR1A, PPP1CB, PRDX1, RAC1, RBM22, RPL7A, SLC2A4, TRAF6, TSHB, TTN, UBE2J1, UGT2B15, UGT2B4, WNT16

Column: Table_5.xlsx-Table_S5_GSEA-Unnamed_72
Caption: Click here for additional data file
Genes (59): ACTB, ACTG1, ACTN4, ADA, AGAP1, ATP5F1B, ATP6V0C, CACNA1D, CAMK2D, CD3D, CDH1, CLCF1, CLDN2, COX7A2L, COXFA4L2, DAAM1, DES, E2F5, FBXO4, FGF11, GNGT1, GRIK2, H4C12, HLA-DRB1, HSP90AB1, HSPA2, IFNA16, IL7R, KIT, LYN, MADCAM1, MAP2K1, MAP2K2, MTOR, NFATC1, NFYA, OR7D2, PDGFB, PDGFRA, PECR, PIK3CB, PIK3CG, PISD, PLA2G12A, POLR3B, PRKCD, PTPN5, PTPRC, RAD21, RNF125, RPS26, SEMA4D, SLC25A5, SV2B, TGFB1, TGFB2, TP53, TUBA4A, UGT2B17

Column: Table_5.xlsx-Table_S5_GSEA-Unnamed_73
Caption: Click here for additional data file
Genes (59): ACSL1, ACTN3, ADCY2, ADCY3, ADCY4, BMP2, BUB1B, CAMK2D, CAMK2G, CBLC, CD3E, CDC27, CGN, CHD8, COX5A, COX6B1, CTNNA3, CX3CL1, DNM3, E2F3, ENTPD4, ENTPD8, FAS, FGF21, FZD3, GALC, GRIK3, HLA-DRA, HSPA1A, IL12RB1, IL17B, IL4, IQGAP1, ITGA10, ITGA6, KIR2DS5, MACROH2A2, MAP2K7, MAPK1, MAPK3, MAPK9, MKNK1, NCSTN, NFYB, OR56B4, PIK3CG, PIK3R1, PLA2G4A, PLD2, PRKCG, RPS27, SDC2, SEMA4B, SLC25A4, TCF7L1, TNC, TRAF5, UGT2B15, VAV3

Column: Table_5.xlsx-Table_S5_GSEA-Unnamed_74
Caption: Click here for additional data file
Genes (58): ACTN1, ACTN2, ACVR1C, ADCY1, ADCY2, AGAP2, ANAPC11, ATP5F1C, ATP5PF, CACNG5, CAMK2G, CASP9, CD38, CLDN6, COL11A1, CXCL12, DFFA, DVL1, E2F2, FGF12, FOXO1, FRAT1, FYN, GNGT2, GNPTG, GRAP2, GRIA4, H4C6, HLA-F, HRAS, IL12B, IL1R2, ITPA, MAP2K3, MAPK10, MARCKSL1, NECTIN1, OCRL, OR13F1, PAK1, PAK2, PCYT1B, PEX11A, PIK3CA, PIK3R1, PIK3R2, POLE2, PRKCQ, RAC1, RAC3, RPS25, RPS6KA2, SDC4, SOCS2, TGFB3, TRAF3, UBE2A, ZMAT2

Column: Table_5.xlsx-Table_S5_GSEA-Unnamed_75
Caption: Click here for additional data file
Genes (54): ACOX1, ACTN3, ADCY1, ADCY4, ARFGAP1, CACNG4, CACYBP, CBLC, CCR10, CD3G, CDC27, CDC42, CTSB, CYCS, E2F4, FASN, GPAT2, GRB2, GRID1, GSN, H2AZ2, IL13, IL5, ITGA2, ITGA8, KIR3DL1, LAMC3, MAGED1, MAPK1, MAPK9, MYL11, MYL9, NEU1, OR13C4, PDE8A, PDGFRA, PIK3CA, PIK3CB, PIK3R2, PLA2G5, PLCB2, POLR1C, PPP1CC, PRKACA, PRPF6, RB1, RCOR1, RPS29, RPS6KA3, SDC1, SEMA4F, TGFB1, TUBA1C, XCL1

Column: Table_5.xlsx-Table_S5_GSEA-Unnamed_76
Caption: Click here for additional data file
Genes (57): ARAP1, ATP6V1F, CACNA2D3, CALML6, CCND2, CD1B, CDC25B, CDK2, CHP1, COL11A2, COX8A, CRK, CTNNB1, CUL1, CXCL5, CYCS, DFFB, DHX16, ECI2, F11R, FGF13, GAB2, GRID2, H4C3, HLA-E, HUWE1, IL12RB2, IRF3, ITGA1, ITGB8, KIR3DL2, LCAT, M6PR, MAPK11, MAPK13, MAPK3, OCLN, OR13C3, OSMR, PDE9A, PHKG1, PIK3CB, PIK3CG, PIK3R2, PLA2G12B, POLE4, PRKACB, RHOA, RPLP1, SKP2, SP1, TJP1, TJP2, TRAF2, TYRP1, UBB, UQCRHL

Column: Table_5.xlsx-Table_S5_GSEA-Unnamed_77
Caption: Click here for additional data file
Genes (54): ADCY3, ANPEP, BAD, BMP7, CACNG5, CALR, CASP8, CCNE2, CDC25C, CHMP4B, CHP1, CLDN5, COX7B2, CRLS1, CROT, CUL1, CXCR4, CYC1, GNAQ, GUSB, H4C11, HMMR, HSP90AB1, IKBKG, IL10, IL11RA, MAP2K1, MAP2K2, MAPK10, MC1R, MYL12B, NFATC2, NOX1, OR2T11, PDE1B, PI4KA, PIK3CA, PIK3CD, PLA2G12B, PPP1CB, PPP1CC, PVR, RBX1, RPS27A, RRM1, SPHK2, TGM2, TTN, TUBB1, U2AF1, UBE2B, VAV3, WNT4, XCR1

Column: Table_5.xlsx-Table_S5_GSEA-Unnamed_78
Caption: Click here for additional data file
Genes (53): ACSL3, ACTB, ACTG1, AP3S2, ATP6V0A2, BMP8B, CACNA1C, CACNG4, CBLC, CCNB2, CD1C, CDC34, CLDN1, CLDN19, COX7C, CXCL11, CYCS, EPHB1, GPD2, H4C2, HLA-DPA1, HLA-DRB1, IFNA17, IL12A, IL20, INS, LAT, LYN, MAP2K1, MAPK11, MAPK13, MAPK8, MYH7, NFATC1, NUDT9, OR13C8, PIK3CB, PPP1CB, PRKAR1A, PRKN, PRPF38A, PTPRC, RPLP0, RRM2, SDC2, SDHA, SLC25A6, SMAD3, SRC, TGFBR2, TP53, TSPO, WNT10A

Column: Table_5.xlsx-Table_S5_GSEA-Unnamed_79
Caption: Click here for additional data file
Genes (52): ACAP2, ACSL4, ARHGEF12, CACNA1C, CASP3, CASP7, CCND3, CD1D, CDK6, CRKL, DCTN1, E2F3, EPHA8, FASLG, GLA, GNG2, HLA-DMB, HLA-DPB1, HNRNPC, IFNB1, INHBE, IRF9, ITGA10, ITGA6, MAP2K1, MAPK3, MYH6, NECTIN2, OR2T4, PDGFA, PHKG2, PIK3CD, PIK3R1, PLPP3, POLD1, POLR3D, PPP1CA, PRKACG, PRKAG1, RAC2, RASGRP2, RHOA, ROCK2, RPS28, S1PR5, SDC4, SMAD4, SOS1, TRAF1, UBE2D1, UQCRB, ZFYVE9

Column: Table_5.xlsx-Table_S5_GSEA-Unnamed_80
Caption: Click here for additional data file
Genes (51): ADCY2, ANAPC2, ATP1B4, ATP6V0D1, BAX, BMP5, CD1E, CDC25A, CDH1, COL5A3, CPEB1, DDX5, DES, E2F2, EPHB3, GDA, GGA3, GNAS, H4C8, HLA-DQA1, HRAS, IFNA17, IFNA21, IFNAR1, LIMK2, MAP2K7, MAPK1, MAPK11, MC3R, MPDZ, MYLK2, NT5C3A, OR52B6, PDGFB, PIK3CD, PIK3R2, PLA2G2A, PLCB1, PLCB2, PLEKHO2, POLR2B, PRKAR2A, PRKCI, PTEN, RPS24, TCF7, TGFB3, TGFBR1, UBA3, UQCRB, VPS25

Column: Table_5.xlsx-Table_S5_GSEA-Unnamed_81
Caption: Click here for additional data file
Genes (48): ATP6V0A2, BMP6, CACNA1F, CD1A, COX6A2, CXCL10, CXCL6, DHX8, DNAL1, DPYS, EPHB2, GAB1, GYS1, HLA-DMA, HLA-DRA, HRAS, HSP90B1, IFNA6, IFNAR2, ITGA2, ITGA8, LIMK1, MAD2L2, MAP2K2, MAP2K7, MAPK1, MAPK13, MAPK3, MC2R, MYH7, OR3A1, PDGFRA, PDIA3, PIAS2, PIK3CA, PIK3CG, PLCB1, PLCB3, POLD2, PRKAR1B, PRKCI, RAB22A, RAP1A, RPS9, SLC25A5, TFDP2, THBS3, UBE2E1

Column: Table_5.xlsx-Table_S5_GSEA-Unnamed_82
Caption: Click here for additional data file
Genes (48): ACTN4, ADCY1, ANAPC2, CACNA1S, CALML3, CCNB1, CCNE1, CLDN15, COL6A6, COX6A1, CSNK1A1L, DPYD, EFNA4, EHD1, EXOG, FUCA1, GABRR2, GYS2, HLA-DQA2, HSPA6, IFNA21, IFNA7, IKBKG, IL4, ITGA1, MAP2K5, MAP2K6, MET, MPL, MYH6, NECTIN1, OR2AT4, PFN3, PIK3CB, PIK3R3, PLA2G4A, PLCB4, PLCG1, POLE, POLR2A, PRKACA, PRKDC, RSL24D1, SYK, TCF7L2, TICAM2, UBE2E2, ZFYVE16

Column: Table_5.xlsx-Table_S5_GSEA-Unnamed_83
Caption: Click here for additional data file
Genes (47): ACE, ADCY4, CACNA1S, CACNG5, CCL27, CCNE2, CCR9, CD99, COXFA4L2, DHX38, EFNA3, FGF23, GRIA3, H4C13, HLA-DOA, HLA-DQB1, HRAS, IFNA6, IFNA8, IL1B, IL4R, INPP5D, MAD2L1, MAP2K3, NPC2, OR3A2, PDE6B, PIK3CG, PIK3R1, PLA2G4D, PLCG2, PLD1, PRKACB, PRKCB, PRKCG, RAP1B, RPS23, RPS6KA2, SLC25A4, TEC, TGFB3, THBS2, THBS3, TNF, TYMP, UBE2D2, UQCRH

Column: Table_5.xlsx-Table_S5_GSEA-Unnamed_84
Caption: Click here for additional data file
Genes (48): ACTN1, ADCY4, AIFM1, ANAPC4, ATP6V0D1, CACNG4, CCR2, CDC20, CKS1B, CLDN22, GNAL, GNAQ, GSK3B, H2BC11, HLA-DOB, IL5, IL6, INHBB, INHBE, IRAK1, ISY1, LEPR, LIMK2, MAPK9, MECOM, OR4F15, PDE7A, PIK3CD, PIK3R1, PIK3R3, PLCB3, PLD2, POLR2D, PPP1CC, PSME1, RAC2, RALB, RAPGEF1, RPS8, RYR3, SDC1, SHC2, TNC, TRPV1, TYROBP, UMPS, UQCRFS1, WNT1

Column: Table_5.xlsx-Table_S5_GSEA-Unnamed_85
Caption: Click here for additional data file
Genes (48): ACTN1, ARHGAP35, ATP2B2, CAV2, CBLB, CCL25, CCNB3, CD40, CLDN10, EFNB1, ENTPD4, EP300, FADD, GRB2, GRIA2, HBEGF, HK3, IFNA10, IFNA7, IL5RA, INHBC, ITCH, KLK3, LIMK1, MAPK1, NTRK1, OR4F6, PIK3CA, PIK3R2, PLA2G5, POLR2C, PPP1CA, PRKACA, PRKACG, PRKCA, PRKCH, PRPS1, PSME2, RALA, RPS21, RPS6KA3, SMAD2, THBS1, THBS2, UBE2D3, UCK2, UQCRC2, XAB2

Column: Table_5.xlsx-Table_S5_GSEA-Unnamed_86
Caption: Click here for additional data file
Genes (46): ACTG1, ATF4, ATP2B3, CAV1, CBL, CDC42, DCN, DNAL4, EFNA5, FGF18, FOXO1, GNAS, GRB2, GRIA1, GSK3B, H4C5, HSP90AB1, ICAM2, IFNA13, IFNA8, IFNLR1, IL6, ITCH, MAPK10, MAPK13, MAPK3, MYL11, OR1C1, PIK3CG, PIK3R1, PIK3R2, PIK3R3, PLCB4, PLPP1, POLR1E, POLR3GL, PPP1CB, PRKACB, PXN, RPS6KA1, RPS7, SDHD, SGSH, SNRPG, UQCRC1, YWHAQ

Column: Table_5.xlsx-Table_S5_GSEA-Unnamed_87
Caption: Click here for additional data file
Genes (45): AP1M2, ATP2B4, B2M, CAV3, CHEK2, CSF3R, CXCR3, EFNB3, GNAI3, GUCY1B1, H4C7, HLA-DRB1, ICAM3, IFNA10, IFNA14, INHBA, ITK, MAP2K1, MAP2K2, MAPK3, MAPK7, MTNR1A, MYL12B, NDUFB3, OR4C15, PAICS, PIK3CB, PIK3CG, PIK3R1, PIK3R2, PRKACG, PRKCD, RAC1, RPL10L, SDHB, SH3GLB2, SLC25A31, SNRPE, TBK1, THBS1, TK1, UBE2Q1, WIF1, WNT7A, YWHAQ

Column: Table_5.xlsx-Table_S5_GSEA-Unnamed_88
Caption: Click here for additional data file
Genes (43): ANAPC10, BIRC2, CASP9, CCNE1, CD68, CDC23, CHP1, CLDN8, COL5A3, CSK, F11R, FGFR2, GNAS, GRB2, H2BW1, HLA-DRA, HLA-DRB1, IFNA13, ITK, KITLG, LAT, LEPR, MAPK3, NDUFB1, NT5C1A, NT5E, OR1A2, PARD6A, PIK3CA, PIK3R2, PIP4K2A, PLCG1, PLPP2, PRICKLE2, PTPRF, RAC3, RPL7, RPS6KA4, SDHC, SNRPF, SOS1, TUBB6, WNT7B

Column: Table_5.xlsx-Table_S5_GSEA-Unnamed_89
Caption: Click here for additional data file
Genes (41): ACTB, APC, CCL4L2, CD63, CHMP6, CLDN2, COX7B, CTNNA2, CXCL9, DES, EFNB2, EP300, GRB2, GUCY1A1, H2BC21, HLA-DRA, IFNA16, IFNG, ITPR1, MAP2K1, MAP2K7, MAPK7, MTNR1B, NDUFB2, OR4N4, PIK3CD, PIK3R1, PLA2G1B, PLCB2, PLCG2, POLR2B, PORCN, PRKCE, RCHY1, RPL6, SNRPD2, TK2, TLN1, TNFRSF19, TUBB, WNT8A

Column: Table_5.xlsx-Table_S5_GSEA-Unnamed_90
Caption: Click here for additional data file
Genes (39): ACTG2, ARHGEF12, ARPC1A, BAD, CLDN19, CLDN6, COX8A, CXCR4, FOXO3, GLB1, GRIN2A, GSK3B, IFNA14, IL2, ITPR2, KIDINS220, LEP, MAP3K2, MAPK1, MAPK3, MYH7, NDUFA10, OR56B1, PIK3CB, PIK3R2, PLCZ1, POLR3A, PRKAG3, RASA2, RASSF5, RHOA, ROCK2, SNRPD3, SUFU, UBE2W, UPP1, VAV3, VTA1, WNT8B

Column: Table_5.xlsx-Table_S5_GSEA-Unnamed_91
Caption: Click here for additional data file
Genes (38): ABLIM2, AGTR1, AURKA, CD40LG, CDKN2A, CLDN5, COL6A2, COX7A1, CTNNB1, CTSF, ENTPD6, FRAT2, GRIN2B, GRM5, HRAS, IL1R2, KIR2DL5A, LEP, MAPK8IP2, MC4R, MOS, MYH6, NCF1, NDUFAB1, OR2A1, PDE6H, PIAS4, PIK3CD, PRKACA, PRKCQ, PRKG1, RAC1, RNF41, RPTOR, SART1, TUBA3E, WNT2, WWP1

Column: Table_5.xlsx-Table_S5_GSEA-Unnamed_92
Caption: Click here for additional data file
Genes (36): ATP2B1, ATP6V0E2, BCAR1, CASP8, CDKN1C, CLDN1, CLDN11, CLDN15, COL6A3, COX7A2, DNAJC6, ENTPD5, GABRD, IFNA16, KIT, LAMC3, MANBA, MAPK8, MT-ND6, OR5I1, PIK3CG, PIK3R3, PLA2G1B, POLR2A, PPIL2, PPP1R3C, PPP2CB, PRKCG, RAC1, RASGRF1, RO60, SOS1, SRGAP1, SYF2, TLR3, WNT3

Column: Table_5.xlsx-Table_S5_GSEA-Unnamed_93
Caption: Click here for additional data file
Genes (36): ARF6, ASAP1, CALM3, CBLC, CD70, CDK4, CDKN1B, CLDN7, COL5A2, COX6C, COX7C, CRNKL1, EFNA2, ELOC, ENTPD3, ICAM1, IL26, ITPR1, MAN2B1, MAP2K5, MAPK1, MAPK9, MC5R, MT-ND6, NDUFA9, OR2A12, PDE6G, PRKACB, PRKCZ, RAPGEF1, SMC3, SOS1, TLR4, TMSB4Y, TRIM21, WNT5A

Column: Table_5.xlsx-Table_S5_GSEA-Unnamed_94
Caption: Click here for additional data file
Genes (37): ADORA2A, ATP5F1B, CDKN1A, CHMP1B, CLDN22, COL6A1, CTNNB1, EGFR, ENTPD1, GABRE, GIT1, GNB5, H3C4, IL19, LYN, MAPK1, MAPK10, MT-ND5, MYL12B, NDUFA9, NEO1, OR7D4, PLCB1, POLR2D, PPP1R3A, PPP2CA, PPP3CB, PSAP, PTK2B, RASA1, RASGRF2, RPS6KA1, TAB1, TNFRSF11B, U2SURP, UBE3C, WNT16

Column: Table_5.xlsx-Table_S5_GSEA-Unnamed_95
Caption: Click here for additional data file
Genes (37): ACTG1, CDKN2D, CLDN4, CTNS, DCK, DLG1, EFNA1, FGFR4, GABRG1, GRIN1, H3C1, HLA-C, HNRNPA1, IL10, ITPR2, KIR2DL1, LAMA1, LEPR, MSN, MT-ND5, NDUFA7, NT5C1B, OR9A4, PLCB3, PLCG1, PPP2R1A, PRKACG, PSD2, RAMP3, RPS6KB1, TLR1, TRPC1, UBE2J1, VAV3, WNT3A, WNT6, YWHAQ

Column: Table_5.xlsx-Table_S5_GSEA-Unnamed_96
Caption: Click here for additional data file
Genes (36): ANAPC11, AR, ARPC1A, CCNA1, CLDN3, CXCR6, DPYSL5, DVL3, FOS, FZD10, GABRG2, GRIN2A, H2BC18, HLA-B, HRAS, IL10RA, ITGA9, LIPA, MAP2K6, MMP14, NDUFA7, NDUFA8, NT5C, OR5C1, PAK1, PIK3R1, PLCB4, PLCG2, POLR2C, PPP3CA, PRPF3, RAB13, RAMP1, RPS6KB2, SLC25A31, USP8

Column: Table_5.xlsx-Table_S5_GSEA-Unnamed_97
Caption: Click here for additional data file
Genes (37): ACTA2, ACTB, ADCY8, AP1S2, AQR, BAIAP2, CDKN2B, CHAD, CREB3L2, DNAI2, ELOB, ESAM, GABRG3, GNAI3, GRIN2B, H3C8, HRAS, KIR2DS4, MAPK8, MAPK8IP3, NDUFA8, NME7, OR4K14, PIK3CA, PIK3R2, PLCB2, PLD1, PPP2R1B, PRKCZ, PSD4, RAC2, RELT, SEMA3A, SOS1, SRC, TLR2, UQCR11

Column: Table_5.xlsx-Table_S5_GSEA-Unnamed_98
Caption: Click here for additional data file
Genes (36): ADCY9, AK3, ANAPC13, AP1M1, BCR, CD48, CDKN2C, COX6B1, CRK, CTNNA2, DVL2, FSHB, FZD5, GABRP, GRM5, H3C11, HLA-DMB, HTRA2, IFT57, IL10RB, IQGAP2, IRF5, LEP, MAP3K6, OR1L6, PAK4, PIK3CB, PRDM4, PRPF4, RAMP2, ROCK2, SAE1, TSC1, UNC5C, UQCR11, WWP1

Column: Table_5.xlsx-Table_S5_GSEA-Unnamed_99
Caption: Click here for additional data file
Genes (35): ADCY6, ADCY8, CACNA1D, CASP3, CREB3L4, CXCL12, EPOR, FZR1, GABRR1, GRB2, H3C6, HLA-C, HLA-DMA, IL19, ITGA4, ITPR1, KIR2DS3, LAPTM4B, LHB, LSM3, MAPKAPK2, MOS, NCKAP1, NDUFA6, NRP1, OR4L1, PARD6G, PAX8, PIK3CD, PIK3CG, POLR1H, RAC3, RAP1A, TCF7L1, UBA2

Column: Table_5.xlsx-Table_S5_GSEA-Unnamed_100
Caption: Click here for additional data file
Genes (34): ADORA2B, AK7, BCL10, BID, CASP9, CCR10, CXCR4, FZD3, GABRB3, GSK3B, H3C3, HLA-A, IFNGR2, IL11, IL6, ITGA3, LTA, MAP3K12, MAPK3, MITF, NAPSA, NDUFV3, OR2M3, PIK3R3, PKMYT1, PLA2G2C, PPID, PPP1CC, RHOBTB2, RYR1, SF3B4, SMC3, TJAP1, VAV3

Column: Table_5.xlsx-Table_S5_GSEA-Unnamed_101
Caption: Click here for additional data file
Genes (35): ABI2, ADCY7, ADORA1, ANAPC13, ATF4, ATP5F1C, ATP6V1E2, CDK2, CUL5, DKK1, F11R, FGFR3, FZD2, GNB1, H4C1, HEXB, HLA-B, IL17A, IL3RA, IL4, ITGA2B, ITPR2, LAT, MAX, MT-ND4, OR2T12, PIK3R1, PLCB1, PPIH, PPP1CA, PSEN1, RAC1, RAP1B, SDHD, SPTAN1

Column: Table_5.xlsx-Table_S5_GSEA-Unnamed_102
Caption: Click here for additional data file
Genes (34): ADCY5, ADCY9, AP3S1, ARAF, CALML6, CASP8, CDC26, CLDN14, CRKL, CXXC4, F2, FGFR1, FYN, GABRB2, GRIN2C, IL10, IL18, IL3, IRF7, ITGA7, KEAP1, KIR2DL4, MAPK1, MT-ND4, MT-ND4L, NTF4, OR14C36, PCNA, PDCD1, PPP1CB, PPP2R2A, PRKCI, SDHB, SLU7

Column: Table_5.xlsx-Table_S5_GSEA-Unnamed_103
Caption: Click here for additional data file
Genes (33): ADORA2A, BUD31, CLDN19, CTNNB1, CXCR2, CYP4A22, DVL1, EP300, F2R, GMPS, GRIN2D, H3C2, IL5, IRAK2, ITGA5, MAPK3, MT-ND2, MT-ND4L, OR11H6, PIK3CA, PIK3R2, PLCD1, PPP3CB, RARB, RASA1, SDHC, SEMA5B, SUMF1, SYVN1, TNFRSF9, TTK, ULBP1, XCR1

Column: Table_5.xlsx-Table_S5_GSEA-Unnamed_104
Caption: Click here for additional data file
Genes (31): ADCY10, ARHGEF6, CLDN9, COL5A1, COX6B2, FGF14, FGF9, FOS, FOSL1, GABRB1, HRAS, IL2RG, KIR2DS1, MCOLN1, MT-ND2, NPR2, NTF3, OR2T34, OSM, PHF5A, PKLR, PKMYT1, PPP2R2B, PPP3CA, PRKCB, PRKN, PTK2B, PTPRF, SH3GL3, SSB, TFAM

Column: Table_5.xlsx-Table_S5_GSEA-Unnamed_105
Caption: Click here for additional data file
Genes (32): ADCY7, AP1S1, AVPR1A, CACNA1C, CDC42, CDK2, CLDN15, COL4A6, COX6B2, CUL1, CXCR1, FPR3, GDF5, H3C10, HAP1, IL2RB, INSR, IRAK1, ITGA9, MSN, MT-ND3, OR2T10, PIK3CG, POLR3K, PPP2R5A, RARA, RPS6KA2, RRAS, SEMA3B, SKP2, SRSF10, ULBP2

Column: Table_5.xlsx-Table_S5_GSEA-Unnamed_106
Caption: Click here for additional data file
Genes (32): AVPR1B, CBLB, CCNE2, CD226, CDC26, CLDN11, COX4I2, COX7B, FGF8, FPR2, GSK3B, H3C15, HEXA, IL15RA, ITGAL, KIR2DL2, NOS1, OR2T8, PDGFRB, PIAS2, PIK3CB, PLCB2, POLR1B, PPA1, PRKCA, RAP1A, RPS6KA3, SOS1, SRSF6, TSG101, VAV3, WNT10A

Column: Table_5.xlsx-Table_S5_GSEA-Unnamed_107
Caption: Click here for additional data file
Genes (32): CACNA1F, CCNB2, CD99, COL2A1, COX7A1, CUL7, E2F5, FGF17, FGF7, FPR1, H3C12, HLA-A, IL15, ITGAM, KIR2DL3, MT-ND1, MT-ND3, NPC1, OR2T3, OSM, PIK3CD, PIK3R1, PIK3R3, PLCB3, PNP, PPP2CB, ROCK2, RPS6, SEMA3E, SNRPA, SOS2, WNT4

Column: Table_5.xlsx-Table_S5_GSEA-Unnamed_108
Caption: Click here for additional data file
Genes (32): ADCY8, ADORA2B, CACNA1S, CBL, CDK4, CLDN22, COL3A1, COX4I2, COX7A2, CUL1, CXCL13, DPYSL2, ERBB4, FGF16, FGF6, H2BW2, ITGAD, NCF1, NPR1, OR2W3, PIK3R2, PLCB4, PPP1R3D, PPP2CA, PPP2R5E, RAP1B, RBM8A, RRM2B, SLC17A5, SMAD3, SNCA, TNFRSF10A

Column: Table_5.xlsx-Table_S5_GSEA-Unnamed_109
Caption: Click here for additional data file
Genes (32): ADRA1D, CHP1, CNTNAP2, COL4A1, COX6C, COX7B2, CTNNA3, CXCL10, FBXW7, FGF10, FGF5, H2AB1, HSPA1L, HTR4, IFNG, IL15RA, IRAK3, ITGAE, LIMK2, LTB, MAD2L2, MAPK1, MT-ND1, NDUFB10, OR6V1, PDE1A, PPP2R1A, SCARB2, SRSF7, TCF7, TNNC2, WEE1

Column: Table_5.xlsx-Table_S5_GSEA-Unnamed_110
Caption: Click here for additional data file
Genes (30): ADRA1B, ATP5MG, CASP3, CLDN7, CUL2, E2F4, GRB2, H3-5, HRAS, HSPA1B, HTR5A, HYAL1, IFNGR1, IFNGR2, LIMK1, MPZ, MTOR, NDUFS8, NOX3, OR6Q1, PAK4, PARVB, PLCB1, POLR2J2, PPP2R5D, RYR2, SMAD4, SNRPA1, TNFRSF25, TP53

Column: Table_5.xlsx-Table_S5_GSEA-Unnamed_111
Caption: Click here for additional data file
Genes (31): ABLIM1, ADCY9, ADRA1A, ATP5F1B, ATP6V0E1, CLN5, COL4A2, CUL3, E2F3, ERBB3, FGF11, FGF3, H2AC20, HNRNPM, HPRT1, HTR6, IL15, ITGA4, LTBR, MAPK8, MPZL1, MYL12B, NDUFC1, OR9I1, PIK3CA, PPP2R5C, RAC1, RAPGEF4, RYR3, TNFRSF10D, TNFRSF1A
